Paper: PMC11906340
Gene lists read by software from the paper's tables and supplementary files (Rummagene). Names were converted to human gene symbols, whatever the organism studied; row order is not kept.

Column: fonc-15-1518636.nxml-Table_1-Gene
Genes (6): GGT6, GGTLC2, GGT7, GGT1, GGTLC1, GGT5

Column: DataSheet8.xlsx-Fig_1A-x; DataSheet8.xlsx-Fig_1A-x_1; DataSheet8.xlsx-FIg_1B-x; DataSheet8.xlsx-FIg_1B-x_1; DataSheet8.xlsx-Fig_1D-x; and 2 more
Genes (7): GGTLC2, GGT5, GGT1, GGT7, GGTLC1, GGTLC3, GGT6
